Paper: PMC8433107
Gene lists read by software from the paper's tables and supplementary files (Rummagene). Names were converted to human gene symbols, whatever the organism studied; row order is not kept.

Column: 424_2021_Article_2604.nxml--Genes
Caption: I Master Kit (Roche Diagnostics, Mannheim, Germany). mRNA expression data were normalized to glyceraldehyde **3**  Primer sequences used for real time PCRCol1a1Col3a1ET1ETAETBFibronectinTenascin CCX3CR1CX3CL1GAPDHα-SMA
Genes (6): EDNRB EDN1 EDNRA CX3CR1 CX3CL1 GAPDH
